Source: Rummagene, which extracts columns of genes from supplementary tables. Genes are given as human symbols even where the study used another organism, and not in the table's order.

Genes (7): CXCR4 ATG9B APOL1 SPNS1 EGFR BIRC5 TP63
Column: medi-100-e26219.nxml--Gene
Caption: regression showed that 7 DEARGs are significantly associated with the prognosis of SKCM (Table **1**)  Univariate Cox regression analysis of DEARGsAPOL1BIRC5EGFRTP63ATG9BSPNS1CXCR4

Paper: PMC8183723
